Paper: PMC11443683
Gene lists read by software from the paper's tables and supplementary files (Rummagene). Names were converted to human gene symbols, whatever the organism studied; row order is not kept.

Column: 12872_2024_Article_4204.nxml-Table_2-Gene
Genes (6): SYNE1, UNC45B, NEB, CACNA2D1, DNM1L, LMCD1

Column: 12872_2024_4204_MOESM1_ESM.docx-0-ABCC9
Genes (20): ACTA2, AKAP9, ANKRD1, ACTN1, BAG3, ANKRD2, ACTA1, ANK2, ACADVL, ACVR2B, BMP10, ATP2A2, ACTC1, AKAP13, BRAF, ABRA, ALMS1, ACTN2, CACNA1C, BCAR1

Column: 12872_2024_4204_MOESM1_ESM.docx-0-CACNA2D1
Genes (18): CALR3, CAPZA2, CBS, CAPZA1, CFL2, CAPN1, CAPZB, CHRM2, CAV3, CAPN3, CAPN2, CAPNS1, CALM1, CBL, CFC1, CACNB2, CALM2, CASQ2

Column: 12872_2024_4204_MOESM1_ESM.docx-0-CMYA5
Genes (20): COX15, COL5A2, DES, ELN, DPP6, CTNNA3, EMD, COL5A1, DTNA, CSRP3, COL3A1, DNAJB6, DICER1, DNM1L, CRYAB, CRELD1, DSG2, DMD, DSP, DSC2

Column: 12872_2024_4204_MOESM1_ESM.docx-0-EYA4
Genes (20): GAA, GATD1, GJA5, FLNC, FOXH1, GLRX3, GJC1, FHL1, FHL2, FBN1, FBN2, GDF1, FBXL22, GPD1L, FKTN, GATA4, FKRP, FERMT2, GLA, GJA1

Column: 12872_2024_4204_MOESM1_ESM.docx-0-HCN4
Genes (19): KCNA5, HDAC1, JUP, ILK, HEY2, ITGB1BP2, KCNE1, HRAS, KCND3, KCNE2, KCNE3, JPH2, JAG1, KBTBD13, KCNJ2, KCNE5, KCNJ5, HDAC2, KCNH2

Column: 12872_2024_4204_MOESM1_ESM.docx-0-KCNJ8
Genes (18): LMNA, LIMS2, MYH7B, LAMA4, MIB1, LAMP2, LMCD1, LEFTY2, KRAS, LIMS1, MAP2K1, MYH6, MYBPC3, MYL2, MYH11, MAP2K2, MYH7, KCNQ1

Column: 12872_2024_4204_MOESM1_ESM.docx-0-MYL3
Genes (20): MYLK, MYOM1, NKX2-5, MYZAP, MYOZ2, NEB, MYOM2, MYLK3, MYOZ1, NEURL2, NEXN, MYOT, MYL7, NODAL, MYOZ3, MYO6, MYPN, MYLK2, NEBL, MYL5

Column: 12872_2024_4204_MOESM1_ESM.docx-0-NOS1AP
Genes (19): PALLD, NRAP, PDLIM7, PARVB, POLR2M, PAK1, PDLIM5, NRG1, NOTCH1, NRAS, PDLIM1, PLN, NPPA, OBSL1, OBSCN, PPP3CA, PKP2, PDE5A, PDLIM3

Column: 12872_2024_4204_MOESM1_ESM.docx-0-PPP3R1
Genes (20): PRKCE, SLC8A1, SCN3B, SCN10A, RYR2, PRKAG2, PTPN11, RYR1, SDHA, SCN4B, SLC2A10, SLC25A4, RBM20, SCN1B, SCN2B, RANGRF, SHOC2, SCN5A, SGCD, RAF1

Column: 12872_2024_4204_MOESM1_ESM.docx-0-SLMAP
Genes (19): TGFBR1, SYNM, TGFB3, SNTA1, TMEM43, TGFBR2, SMYD2, TMOD1, SOS1, SYNE2, TNNC1, SMYD1, TMPO, TBX5, TBX20, TGFB2, TCAP, SYNE1, SMAD3

Column: 12872_2024_4204_MOESM1_ESM.docx-0-TNNI3
Genes (18): TPM2, ZIC3, TRPM4, TRIM54, TTR, UNC45B, TPM3, TNNT2, XIRP1, XIRP2, TRIM55, VCL, TRIM63, TNNT1, TRDN, TXNRD2, TPM1, TTN
